Paper: PMC7596235
Source: Rummagene, which extracts columns of genes from supplementary tables. Genes are given as human symbols even where the study used another organism, and not in the table's order.

Column: 41598_2020_Article_75442.nxml--Gene_symbol
Caption: The primers (Table **1**)  Primer sequences used for qPCR and amplicon sizesSOD1SOD2CATGPX1GPX4BAXCASP3CASP8PPIA
Genes (9): CAT, CASP3, BAX, SOD2, PPIA, CASP8, GPX4, SOD1, GPX1
